Source: Rummagene, which extracts columns of genes from supplementary tables. Genes are given as human symbols even where the study used another organism, and not in the table's order.

Genes (59): EPDR1, MARK3, NDOR1, BLM, ITGA3, EXTL3, RAD54L2, PHKB, RELCH, FBXW7, RCC2, HECTD3, PCDHGC3, MOAP1, ZBTB34, EMILIN1, TMEM33, ZFP30, VWF, ZNF480, CC2D1A, PGBD3, ATXN2, CNOT10, DUSP18, BTBD1, ATP5F1D, POLR3B, ERF, FGFRL1, TRAPPC13, BACE1, AP4E1, NAALADL1, ALG10, TRPV6, SACK1D, IL1RAP, COXFA4L3, RYR1, KIF18A, WDFY3, POLG2, ITPKA, SLC24A1, LRGUK, ADGRV1, TAP1, PRELID3B, PYGL, DOCK5, NPAS2, MCOLN3, FBXW8, LPA, CLCN2, SHISA9, ZMAT3, NBPF10
Column: Table_8.xlsx-Table_S8-Unnamed_2
Caption: samples, 50.9% (167/332, 167 neoantigens involving in 59 genes) of which were expressed ( **Supplementary Table 8**)  Click here for additional data file

Genes (115): CC2D1B, MLH3, ZNF518A, DOK4, GOT1L1, RMDN3, STEAP2, IFIH1, ATXN2L, FBXO15, BASP1, TJP2, ADAMTS8, VWA1, KPNB1, AFF2, OR7C2, RAD9A, PRKDC, DLGAP3, DPM1, FUBP1, PLEKHA6, PJA1, ACTRT1, SLC26A11, TOPBP1, ELAC1, LRP1, RTL10, AFAP1L2, BTK, ZNF469, OR1L3, KMO, APOBEC1, SPAG17, B4GALNT4, JPH4, CCDC191, FSIP2, CIC, NEMP1, CHTOP, GLI2, EP400, DYNC1I2, RBM27, EIF2S3, PDX1, MAN2B1, TULP4, NOL8, OR51E2, HMX3, ZBED8, NBN, BRD3, DNAJC22, HDAC2, OSBPL1A, MARCKSL1, POU2F2, CLCN3, AOC2, MROH2B, KCNH6, ARID1A, AQR, FEM1C, TRIM22, SPRY4, AP1S1, GLYR1, SLC71A1, AKAP9, FOXA2, HEG1, WDFY3, CPN1, FBLN7, SELENBP1, TP53I13, AP3B1, KIF26A, PTPRG, NDUFC2-KCTD14, XPOT, BEX3, ZBTB20, FOXD4L1, LRFN4, KDM3B, EPHA2, DCP1B, DMD, RAB11FIP1, TNK2, ZNF76, OR6P1, CDK12, ARHGAP39, FOXF1, CCDC30, ADGRA2, SZT2, IL20RA, ZNF770, ADGRB1, GHR, ADAMTS3, FOXH1, KCNN1, TERF2IP, FHOD3
Column: Table_10.xlsx-Table_S10-Unnamed_3
Caption: The results showed that 678 potential neoantigens involving into 142 indels were identified ( **Supplementary Table 10**)  Click here for additional data file

Genes (87): ARHGEF17, SCN4A, IGF2R, PPFIBP2, EBPL, CHRNA4, ERCC6L2, PER3, LNP1, PMEPA1, CCDC40, TAF4, RENBP, IL1R1, SCN2A, NEDD4L, VSX2, HDAC2, H2BW1, COX7A1, KCNH6, NHSL2, RBMXL1, MAP7D3, TMEM268, DZIP3, ERICH6, BORA, CSTF2, SKIDA1, TMPRSS5, WBP4, CIP2A, EIF2S3, ZNF641, ZNF675, INPP4B, EP400, PTBP3, TNFRSF10A, USH1C, ADGRB1, NHLRC2, CDK13, RWDD4, KRTAP13-2, ESX1, MGA, ZNF106, LAYN, G0S2, DENND4B, WDR19, CACNB4, FLG2, NDC80, SEMA3C, GOT1L1, MYH13, TCF25, TTC16, FOXD4L1, FHOD3, TCF4, SLC26A11, SETD1B, KRTAP4-3, SMG1, PPP1R3A, TTBK1, MEF2A, IGSF1, TOP3B, TAF1A, CDH18, ADAM21, NRG3, MECOM, EVL, DCUN1D1, IKBKB, KCNV2, CCT5, ERAP2, POLK, COL5A3, CDC45
Column: Table_4.xlsx-Table_S4-Unnamed_5
Caption: TCGA-CESC, while only three mutated genes were in COMSIC-CGC database ( Figure 2B and **Supplementary Table 4**)  Click here for additional data file

Genes (18): ARX, SH2D3C, SPAG9, ZNF468, LUZP4, AKAP4, CRISP2, SAGE1, PRSS55, ADAM29, ERBB3, OTOA, MAGEC3, FBXW7, DSG3, C3orf70, PIK3CA, MAGEC2
Column: fonc-11-672386.nxml--Protein
Caption: FBXW7 were considered as biomarkers in several clinical trials for malignant solid tumor ( **Table 3**)  A list of candidate neoantigens validated by three public databasesPIK3CAERBB3DSG3C3orf70SH2D3CZNF468FBXW7ADAM29LUZP4MAGEC3OTOAPRSS55SAGE1SPAG9AKAP4ARXCRISP2MAGEC2

Genes (2093): RELN, AP3M1, FOXD4L1, DST, BOD1L1, FBXL18, SLC2A6, CACNA1A, PLD5, SRRM1, NR0B2, NOM1, PGAP1, BAIAP2L1, EXOC6B, HMBOX1, RANBP17, RP1L1, KLHL42, ADAMTS16, MYH7, CDKN1B, NRAS, PARP14, MAML2, ADAMTS9, ATP4A, FAT3, SIN3A, R3HDML, SLC35F2, STRIP2, PTPRB, ZNF568, SCG3, FAM47C, EIF4B, C5orf34, ZNF638, MLXIP, SETD9, BEND3, PYROXD1, GNAI3, TAB1, PLD1, CRYGA, MYPN, USH2A, TMEM176A, KCNQ3, DNAJB5, ARHGAP32, DNAH14, NUP160, ZNF616, TRPM4, ANKRD55, HEY1, ENPP4, ERAP2, RPL7A, ERC1, NSUN2, FZD2, GASK1A, TUBA1A, COL5A3, PLCL2, OTOA, HTR1B, FBXO41, IL12A, PRKCE, POLK, GPI, DGAT2, DLGAP5, C10orf71, EP300, SP5, IQGAP2, KLB, RNF43, AFF2, NFIC, VPS54, ATP2A3, ANKAR, JPH4, IGF1, FANCA, POLM, PHLDB1, CAMKK2, RBM46, TFG, DNAJC12, CASKIN1, PCDHA8, VPS53, HMX3, ALG1, EMILIN3, TCF25, TBK1, BARX2, ADAMTS8, HCFC1, PLXNA1, RC3H2, PTGR3, PTPRU, SI, KCNF1, ASTN2, CFAP20, AQR, RCOR1, EYS, CLDN34, STAG2, MCRIP1, PXDNL, ZNF524, CHD7, GZMH, MTUS1, TSR3, NT5E, ZBTB44, SRGAP1, PKD1L1, ABCB11, GPR143, ONECUT3, FAAP24, SHKBP1, ACTN2, OR6C68, ZNF493, RB1CC1, LGALS7B, TLE1, PLRG1, FBXO11, WDR35, NSD1, IMPA2, MTF1, LRTM3, PPIL4, FSTL5, ICE1, FLT3, NOS3, OR5W2, PROS1, TBC1D25, NRXN3, NAALADL2, ZMYM3, ABCA12, MED24, MBNL2, WARS2, EPS8L1, RYR2, CTDP1, CTH, HOOK2, WDR49, TOX3, TMCC3, UNC13D, ACAA2, NET1, DENND4B, MROH1, HECTD4, C2CD3, RCAN2, NOAZFP, ANGPTL7, CCDC7, TAS2R41, MTNAP1, RAB11FIP1, NUP205, SPOCK3, PCSK2, PCNX4, SLC52A1, SLC35G1, POGK, TENM4, ZNF622, PRSS55, MRGPRG, OSBPL3, ZBTB2, KRI1, ZNF347, OPCML, NCOR1, HEG1, TFR2, AKT1, GRIK3, ACOT2, CLCN7, RAD54L, MUTYH, SPTBN2, CCNJ, SYNE2, MID2, PRKCZ, TNK2, SERPINA12, SYTL5, UPF2, MORC1, SHC2, RBM34, HTR3A, SHF, GRIK5, CLIC6, MON1B, SIGLEC8, COL6A3, PACS2, TKFC, SLC39A8, PNRC1, STK31, SELENBP1, NSMF, ILRUN, SAFB, PRPF4, RFWD3, IL1R1, FASTK, SHISA2, PLEKHA7, AREL1, GRHL1, CTNNB1, GCC1, R3HDM4, LAPTM4B, PIKFYVE, PHC2, SBSPON, SALL1, SLC41A2, DISC1, FNIP2, BNIP1, SNRNP200, DNAJC22, CFAP69, C6, SYNGR1, ASH1L, KLF17, PCNP, ERRFI1, PLEKHA6, RBM10, PRODH2, DIS3L, THRAP3, CLEC18C, GATA5, RPA1, EIF2AK2, SLC28A1, PARP15, GSR, NIBAN3, CDH1, NCOA1, XRN1, CCDC191, WDR64, SNAP23, PLIN2, CNTN6, ADGRE3, PATJ, TIMP4, HECTD2, ANKRD36C, CYP1B1, BUB1B, DDX17, ATP6V0A2, PIK3C2G, ANKRD40, NFATC3, RNF213, ADGRB1, CHI3L1, DNAH2, TCEANC, VCX2, GUSB, SERPINI1, SLC26A11, PLEKHM3, AKAP12, C3, HS2ST1, THAP4, NEMP1, FBN2, PNLIP, PGGHG, CHTOP, LNP1, LZTS1, BICDL2, KIF17, ADAMTS3, NIF3L1, PPP1R7, GABRR3, C17orf107, ZNF518A, SOCS3, PLXNC1, OSBPL1A, CPQ, WDFY3, FBXO32, RIMS1, WDR1, RNFT2, FAM184A, ANKH, SMURF1, ATCAY, CD109, MYO16, RBM39, CCDC40, WAS, RPL22, MYH1, GOLGB1, GAPVD1, TMEM51, ZNF804B, ZNF675, ERCC6L2, LIMA1, MTMR3, NR1H3, DTHD1, TRERF1, PML, PYGB, ZNF496, GRK2, NPHP4, ADAM21, ZNF20, SLIT2, CCDC154, WDR74, CSMD1, CARD14, SLC12A6, SLC9A7, HTATSF1, CATSPERG, TMEM61, AMY2B, MYO1G, ARMCX5, PICK1, ZNF26, C1orf167, ACTRT1, NCKAP5L, TSNARE1, MORN1, MAN2B1, ST8SIA5, FXR1, MRPL30, NDST1, FAM151A, INPP4B, RAB8B, GMPS, RBM27, MUC12, ANAPC7, IRX5, PCLO, BRINP1, TRAF2, NALCN, MAP3K5, H4C13, CCNT2, DYDC2, COL9A3, GPR176, PMEPA1, CMYA5, FUNDC2, CFAP263, ERI1, EPS15, WNK3, SYT9, SLC13A4, EXT2, ATAD5, FAM193B, UBE3B, RNF2, NRXN1, MAN2C1, CADPS2, ARHGEF18, DMBX1, SEC23IP, SLC25A45, SET, ZNF717, KCNV2, SPATA21, ZPR1, EIF4E1B, TRAF7, TGM4, ZNF846, CPAMD8, NRCAM, CDH26, ADGRF4, OR51E2, CGNL1, ZNF382, TTC28, MTCL2, OR6C75, BRD3, ZNF831, ANKRD24, CBY1, TG, MXD1, TRIM58, CAND1, KRT6A, GPR158, SYMPK, ITPKA, SCARA3, PRR14L, BLMH, GOT1L1, MTMR14, LPO, PLCB2, EBPL, AFF1, GRAMD4, STRN4, WDR75, TNIK, KLHL20, ZNF584, APC, PGC, MBTPS1, DHTKD1, NOTCH3, KMT2E, STARD5, CACNA1E, CRLF3, DYNLT5, DYNC1H1, CD37, AEBP2, SLX9, ARID4B, CACNA1G, RNF216, SLC6A18, BORCS5, LCMT2, XPO4, ELFN1, MPP1, HYDIN, GLDN, PRPF6, ALKBH5, IFIH1, TAF1, MIXL1, SCO1, GLCCI1, BPIFA3, GSN, LUC7L3, PTEN, FAM171A1, GINS4, DPP8, ZNF737, ODC1, NOX3, COMP, ABCB6, STEAP2, MANSC4, ANKRD27, SDK1, HAUS5, ACKR2, ACVR1, OR6C1, ZZZ3, ADORA2A, C7, CPA3, ARMC5, SPAG9, LIMK1, SPRY4, KMT2B, ANKRD12, FBXO30, CIP2A, CCDC60, CFAP73, MAP2, TCHH, TOPBP1, CDC45, NYNRIN, RANGAP1, CDC42BPB, VCAN, FLG, PPP4R2, MYBPC2, MYH10, ALS2, PSMB1, MOXD1, UBAC1, ATP1B3, EIF2AK3, TMEM161A, ARHGAP15, MRPS30, LRRC66, MGA, CACNB4, CAD, C3orf70, NSUN4, ZNF200, SUGCT, CDC6, TGDS, DPP3, H2AC14, NECTIN1, PRL, G0S2, RNF113A, ZNF32, ATXN2L, VPS11, ZNF451, DEPDC5, BCAP31, ATP2B2, GPSM2, SF3B3, PARP1, EIF2S2, DOCK11, TP53BP1, CREB5, HTR5A, PPP1R12C, CEP350, ZNF135, ENO3, SEMA3G, NEDD4L, TFE3, ACSM6, TXLNA, TMOD4, LETMD1, CACNA2D4, NLRP4, BORA, SCFD1, ZBED8, P2RY13, UBP1, PHLDB3, DPM1, IQCN, BARD1, NADK, KDM3B, MAST4, PDE1A, FAM117B, RNF121, COQ3, VSX2, GHR, INSIG2, CETP, ONECUT2, UBE3A, ZBTB7A, NOL11, MYH13, BRD9, RAB40A, ZNF491, MANBA, RYR3, NFKB2, ZNF497, FOXA1, ADAM29, NUDC, FUBP1, SPTBN1, PLG, ATP7A, DHX36, SDS, ODAD3, ETAA1, PDE8A, DLEC1, TRPC5OS, MLH3, CFAP184, IDE, WDR59, ZNF649, FLNC, PES1, ECT2L, FOXO4, NRXN2, DLGAP3, FSD2, MIS18BP1, DDX59, USP42, NHSL2, XRCC1, RASD2, CDC14A, NAB2, C11orf24, P2RX7, VPS13A, TRIM22, VILL, DNAH1, IL17RA, KRT78, RPL3, ZNF658, GARIN5A, ACSM4, PIK3AP1, DNAAF10, ALG13, BCL2L2, MRTFA, DOK4, TRPC5, TAOK3, MEI1, USP18, ERICH1, KIFC2, ERCC6L, PNPO, SLC12A4, ETV1, CYP3A4, EML1, POTEM, IKBKB, PLAC8L1, OR5K4, ZC3H13, CNTNAP2, HLTF, BAIAP2L2, INPP4A, ZC3H11A, FGF8, RFC3, GHDC, RNASEL, FAM169A, FRMD4A, CFHR3, WNK2, ERBIN, BMS1, ABCA13, PLEKHA4, THSD7A, ANK1, SAMD14, ESPL1, SPATA31A3, ERICH3, CUL5, CALD1, CDH19, TRDN, ADAM8, LRP1, TPCN1, SNX13, TMEM181, HENMT1, TARS2, TOP2A, EMSY, ETS2, ACIN1, BLTP3A, C1GALT1, SPIRE2, GYG2, PLEC, HOXB9, LHX6, RHOBTB3, ITGA7, EMC1, ZNF843, POLR1B, PAK5, PARD3, TAF7L, GALNT6, NCAPD3, HIPK2, ERBB3, RWDD4, BRS3, ITPR1, NUP214, ABCD2, GPR119, SH2D3C, PCDHAC1, SRP19, ZEB2, KRTAP13-2, KIZ, FBLIM1, AGBL3, OTULINL, SMC4, FLACC1, CEP44, USP39, HABP4, SCML2, PRORP, MDN1, PPFIBP1, VWA1, TMIGD3, MAST3, PODN, MAGI2, SOX12, GPC4, CHD9, RBMXL1, ZNF778, ZNF611, SH3TC1, SPN, IL33R, RMND5B, ADAMTSL4, CSNK1G1, MYCBP2, KPNB1, FYN, PLAAT1, MORF4L2, RASAL3, OSBPL2, PRLR, WDR27, RTL10, MNAT1, CETN2, SRCAP, PTPN11, MSH2, POM121L12, VAV2, ING1, SSC4D, CCDC88A, PASK, OR10X1, LRRC38, PPP4R1, AP1S1, SOX1, GPR142, TRIP12, SPAG17, MAFG, IGFN1, TBCCD1, TMEM132D, PCDHGA9, OBSCN, VCX, NEB, TAB3, MAGI1, MOGS, ZNF469, PAPOLG, PIGB, NR1I3, ARHGAP39, NBEA, FHOD3, SNRPA, KIF1C, CLIC4, ETNPPL, FBXO31, PPP2R3A, DCUN1D1, ARHGAP31, ZFYVE1, CREBBP, MFNG, NRG3, TACC2, DCP1B, OR2M3, ZNF700, S1PR3, CROCC, GTPBP1, LPL, EPHA1, ASB17, SAYSD1, ACE, PTPRG, TTYH3, SETD3, LTBP1, TUBA3D, TADA2B, PRMT5, SLC9A9, SMC3, CHRM3, ZNF609, TRPC1, OASL, OR5H15, FOSL1, MAST2, NUP62CL, HSDL1, BCL9, OSBPL6, CENPC, MEOX1, PDX1, GRAMD1B, C19orf81, WBP4, KLHDC1, OSBP2, WNT10A, PAIP1, CYTH3, SETDB1, KIF12, INAVA, EP400, PIGO, PDE4C, SLC35A5, UBE2U, CDK1, KRTAP4-1, IKZF1, MAP1B, KCNN4, POT1, ZNF746, TAF4, MEPE, TTC31, TRIO, TNFRSF10A, GSTCD, ANKS1B, TRAPPC14, TRIM72, CASP8, OR4K15, TIAM2, TLR7, ABCA9, TET2, ARAP1, ECE2, CCSAP, MARK3, SORL1, KIF1B, BEX3, SLC11A2, GTF2IRD1, SHISAL2A, CDCA7, COL4A2, GLI2, CDKN2B, SNTB1, LUZP4, CLTCL1, NBN, PCSK4, PAFAH1B3, HDAC9, ATG9A, CD22, ABCA3, DYTN, WDR43, RFX8, TECPR1, SLC24A1, ISOC1, ARID1A, UBR1, GIGYF2, LDLR, ARHGAP40, C1QB, INVS, DCAF8L1, FUT6, ACADM, RGS12, DNAH11, LOXL2, IFT46, MEGF8, TACC1, PTPRQ, FHAD1, TMEM268, COL16A1, CABCOCO1, AHNAK, CSMD3, FHIP2B, PALB2, CATSPERT, OCEL1, EIF4A2, WDR90, OR7C1, TAF1L, SLC45A4, NR3C1, AICDA, CC2D1B, GAB4, LRRK2, CHML, CPD, WDR41, YME1L1, MST1R, SIDT2, ZC3H18, SOCS5, OS9, CASP4, LSP1, ACHE, SLC45A1, CNRIP1, ANKRD13D, CIZ1, KIF4B, SEC16A, DMXL1, LONRF3, ZNF839, INPP5B, ASPM, SNX29, SLC4A7, TSPEAR, ADAMTS1, DZIP3, HNRNPD, SUPT5H, MTMR2, NCOA3, COPS4, CD209, PLXNB2, OBP2A, TASOR2, STK38, SAMD9, DNAH5, TPST2, TARP, CDC40, DGKI, SLC39A9, PAX6, SLC26A3, MAP3K1, ZNF567, TLR2, CLEC19A, COL2A1, IDH3B, NR1H2, DCAF4L2, TOPORS, SAGE1, LGI3, CCNL1, SGCE, RAB24, RABGAP1, FSTL3, EIF4G3, SQLE, CACNA1C, SYNGR2, CCDC80, SLC22A8, PDZD8, BEST3, COL6A6, SUSD1, KDM5B, RASGRF2, G6PD, ECD, USP34, APOB, DDX3X, ADAMTS15, KCNH6, IL36B, VIPR2, NDUFV1, ZC3H12C, P2RY4, TBC1D9B, ANKRD31, POU2F2, ABCC11, RAD9A, TLE6, SPIRE1, LRRC7, ZNF281, DOCK7, PTPN6, FGF18, TNC, U2SURP, WRN, ART4, AKAP9, TERF2IP, BRD7, CRY2, TTF1, DSG1, NRG1, VEZT, IGSF1, GUCA1A, VCAM1, BAHCC1, CLEC4A, TRPA1, MAP9, TTN, UBE4A, INTS5, LSAMP, JAKMIP1, APOBEC3D, MAMDC4, CCDC158, EPHB4, SLITRK3, ENTREP1, FAT1, ARID5A, SPTA1, WDR44, PGM2, NAGK, TCTN2, PPY, MROH2B, ONECUT1, GCDH, TSPYL2, CAPN2, CENPE, PINK1, SAMHD1, GTF3C1, CST2, RPL10, TLE3, IFT80, ENPP1, HDAC2, SNRPB, ZHX2, TRIM71, SH2D4B, PSAT1, JAKMIP2, ARC, OVGP1, DGKD, SLC25A3, ZNF335, PRRC2B, G3BP2, ZNF106, SREBF2, RMDN3, BGN, NDST3, NOL8, COX6B1, PDPR, SLAMF1, GOT1, ELAC1, FAM234A, MYRF, SLC27A1, DHX30, RGS7, ANPEP, ATL3, MECOM, NCOR2, XRN2, MAGEB18, CLIP2, SKIDA1, DNAJC13, GET1, SLC35E1, SH3GL3, GPAA1, FTMT, FERMT2, PCDH15, FCN1, HRC, DYSF, ZNF93, SLC6A7, ERF, KMT2A, FOXN3, IL27, APOBEC1, FEM1C, OR5D14, CHRNA4, DCK, CHL1, ZP3, TLR5, ZNF76, NOP14, SLC35A1, CACNA1H, MAPK7, ACVR1B, WWC3, LINGO1, GPLD1, FAM9B, PLCG1, TSR1, RBMS3, TMPRSS5, PSG6, PJA1, JPH1, OR1L3, SLC39A10, CPS1, TNKS, PRTG, ARHGEF16, AFM, CACNA2D1, TMEM39B, ACD, KIAA1549L, TXNDC11, CNTN2, OR1F1, GUK1, NDC80, PFKM, CILP2, IRGC, STAT6, KMO, ABHD8, IGSF8, KATNIP, THRB, RBM26, ZNF534, L1CAM, MEF2A, RHOBTB2, ZNF592, LRRC3, PGAP2, SETD1B, PABPC3, DNAH12, RPS20, TTLL7, DSCAM, MAMLD1, NHLRC2, CLCN3, OTC, OBSL1, TRIM46, FAM184B, ZNF16, EPHA2, HUWE1, ZPBP, TRAK1, HMCN2, POGZ, PLEKHG5, SFMBT1, MTF2, CYP2C8, AHDC1, ANAPC5, GIT1, C6orf62, GIMAP7, ABCF3, ZBTB49, DOCK4, TEKT5, PRR12, TEX50, RUNDC3B, H3C1, LRIG3, LYSMD4, RNF40, GLB1L, PLCE1, KBTBD6, ARL6, RB1, MAN2A2, AKAP1, HOMEZ, KPNA5, RAPGEF4, CLCN5, ABCA8, RTF1, ZNF385A, SDC2, NCAN, KNDC1, FBXL20, NME6, TFAM, TMPRSS13, ASAP2, COL4A5, AMOT, HARS1, WDR17, GOLGA4, EIF1, STAG1, IL3RA, NIN, SCN9A, TMEM123, MAGEC3, RBBP5, GABRA1, PEPD, TMC3, B4GALNT4, NUP188, WDR19, CTSF, GPR157, CEMIP2, PMFBP1, EPX, OC90, CDC27, OXCT2, SEMA3C, DGKK, VPS9D1, BPIFA1, LDHAL6A, SLC35F1, RUSC1, CAPS2, SYNE1, CRNKL1, DOP1B, CACNA2D3, LYPD5, DNAJC11, MUC15, DCAF12L1, EPHB1, TBC1D26, SKI, DMD, SCN4A, ZIC2, RTKN2, MBD6, HPS5, HEATR3, CFAP36, FANCB, CABIN1, SPHKAP, CENPI, ZNF385B, SNAPC4, SCN10A, LRBA, CARD11, LANCL2, RPS6KA6, TULP4, FER1L6, H2BW1, CFAP47, SATB2, RHOD, KRT32, TBCD, ZNF471, BCL2L1, CIC, SERINC3, SPATA13, FLG2, PTCRA, CFAP44, OSBPL7, INPP5J, ASPSCR1, MPRIP, PHF23, TTLL3, PRKG1, RTL6, ADGRL2, IL1A, EFHC1, CYP26A1, UNC13A, DOCK10, OR6P1, MYO9A, XPOT, SLC71A1, SLCO2A1, FBXW7, SZT2, SEPHS1, OGT, FOXH1, GSK3A, KDM7A, DUSP29, OR10H5, BLM, CLEC17A, PHIP, XIRP2, ZNF770, FOXE1, ADGRV1, FBLN7, POC1B, DCAF4, MMS22L, EFCAB6, ZNF747, FGD4, HESX1, L3MBTL1, CFAP54, COX10, ELFN2, FANCG, ZNF415, SUCLG1, C17orf75, DYNC1I1, P4HA2, ATG3, MBD1, PWP1, ARHGEF17, RNF123, MED13, EHD2, GALC, MOSPD3, TGFB1I1, ABCC3, KDM5C, ZNF641, MVD, VPS8, NAA10, KCP, NKTR, FCRL4, LRFN4, AOC2, CECR2, SCN2A, AOC1, LGI2, H2BW2, TAF1A, FNDC3B, ATM, DRC11L, ZBTB7B, SULT1B1, NEK7, CDC123, CELF6, SHD, ZNF385C, SMG5, SKA3, RAD50, IFI44, FRG2B, CP, CAMSAP3, GTF2F1, TCHHL1, PRKDC, ZBTB46, RTL8A, PRRC2C, PPP1R35, CUL9, EXOC3L4, CPN1, ANKS6, NAV1, TGOLN2, SGCD, CHD4, CHD8, ALOX15B, CLCN4, CDC42SE1, BRWD1, BAG4, PPP1R3A, TNFRSF21, SLC38A1, PCNT, CRACR2A, STRAP, THAP10, MORC3, DISP2, USF2, TTC3, OGFR, SLC29A2, PTBP3, OR10H2, MIB1, COL6A1, KLHL10, ANXA2, BLTP1, ITPRID2, SNTG1, RTN4, ZNF398, ALDH1L1, MYO9B, CACNA1B, CDH5, RUNX1T1, TRAPPC12, LAMB4, SLC51B, DHRS13, LPAR4, LRRC27, MBD3L1, DHX57, MYH14, PIK3CA, ZC3HAV1, ADAMTSL5, SERPINB3, ATP6V0A1, MIOX, REG1A, RFX1, SLC35D2, N4BP1, CHD2, GIT2, ADGRL1, KIAA2012, ALPK3, ISL2, SPATA31A1, MAVS, AGO3, ZFP28, ELL2, MKKS, ANKRD13C, TCF4, AMPD1, EIF2B2, CDH16, CBLN3, LAMA2, CSTF2, TGM2, TRAPPC2, MAP7D3, CACNB3, TRIM16, RPRD2, NUP133, P2RX5, IPO8, FABP1, SMG1, INTS10, IRS2, SPTAN1, CFAP410, WWC2, NECTIN4, ZNF625, ACADS, COL14A1, KMT2C, PSMD12, OR51Q1, GABRQ, KIF26A, SIX5, PPL, KCNN1, RHOBTB1, ARFGAP3, IL17REL, STAP2, VIRMA, LOC102724197, CDK13, METTL15, INTS8, DSC1, KIAA1210, CDK12, FBRS, TEX2, SLK, SLC30A10, ZNF219, LMTK3, FASN, FRAS1, MTX2, CPT1C, COL13A1, CELSR3, PIWIL4, GLYR1, TECR, HIVEP3, CNTRL, ELN, ARHGEF28, ARHGAP25, RIPOR3, MAP3K14, EIF4ENIF1, SORBS2, C1orf116, GRM1, N4BP2, ATN1, ARHGAP5, NBEAL1, NEMP2, TBC1D10A, COQ8B, KLHL28, CD53, ANKZF1, SLC66A1, GALNT14, SAMSN1, PAPPA2, PTAFR, ABHD2, YTHDC2, IGF2R, GPRASP1, SYNPO, FOXRED2, MUS81, SSR3, LTBP3, MCAT, ZSCAN2, SLC38A10, SHANK2, EGFLAM, SLF2, EDN1, CRYBG3, B3GNT5, ATP6V1B1, NID1, TP53I13, SIPA1L3, PUS7L, ELF4, NAALADL1, MRC2, PER3, TM4SF4, USP6NL, MESP2, FAM120A, WDR5B, MPC2, ALG10B, PCDHGA12, CMIP, ADGRA2, PPFIBP2, CLK3, VNN1, TRMT2A, PKN2, SKOR1, CASR, ITGAL, DCDC1, TMEM72, SULF1, PLK2, TREML2, TACC3, CDH18, LRP2, TTC16, SERPINE3, TM9SF2, OR2T11, CIROZ, NEURL2, BMAL1, ZNF383, PSMD5, ECM1, ANKRD17, PNKD, KNG1, EPS15L1, CAMKK1, BTK, C3AR1, FBXL22, CCT5, MIGA1, ACBD4, TULP3, GHSR, TIE1, GAS2L3, N4BP2L2, TPM1, HMGCL, DAPK1, WDR18, EPPK1, MATN4, SLC35G3, KATNB1, CLDN19, ENTPD7, SYT5, MXRA5, PAF1, SLC8A3, DEFA5, CUEDC2, OTOGL, LRP1B, CTNND2, CSNK1G3, ZNF263, RENBP, LAMA1, NOTCH2, SPEG, STAG3, CES3, GRAMD1A, CLCNKB, PPIG, EDC4, OGFOD2, DNAH9, MOV10L1, CALCOCO1, DENND1A, SIRPB1, UQCRHL, BBS1, FAM170B, USP20, TMPRSS9, KCNA1, FSIP2, LCE1B, POLG, PHF3, PCSK5, RNMT, TOP3B, DMTN, UFM1, SNX19, GDAP1L1, AP3B1, HRNR, LAYN, CPTP, MAPK8IP3, CHSY1, GUCY2F, HASPIN, MYH15, CCNQ, IGSF22, HADHB, ITIH2, PPP6R2, WDR45, PLEKHG2, METTL6, ARHGAP17, AVIL, ATP13A2, ZNF729, TONSL, PLSCR1, BTN2A2, MTREX, TNFSF14, OR5H6, TPM2, LGMN, SEC24B, NFKBID, TOP3A, FOXA2, HEATR1, SYNDIG1, TNS2, STARD9, ROBO1, H2BC21, LCN9, RPS6KA4, CLUH, HSPG2, PRKCG, RALBP1, ESYT3, ASXL1, TRMT10C, ITPR2, STK10, VPS4A, XPNPEP2, FZD5, THOC2, CACNA2D2, FBXO15, PIK3CB, PAX7, CASQ2, SPATA31H1, CFAP95, SGCG, ZFC3H1, SRRT, KAT6A, SLC36A1, PTPN4, IL4R, PPFIA3, HTT, ZNF883, UBE3D, KRTAP4-3, STIL, GCC2, MCM10, ADARB1, USH1C, NAP1L1, EIF2S3, KRT7, USP24, CLK4, DEAF1, RTL5, ZNF512B, ZNF804A, PTGIS, PCDHA5, F10, SMARCAD1, PRUNE2, KIF1A, USHBP1, GRIN2D, PTPN9, GAPDH, RNF130, MRTFB, CDH23, HYAL4, TRPC4, ZNF544, IK, UNKL, CUL7, TNN, NCKAP5, ATXN7, ZNF418, TJP2, FLT4, SBK1, GFM1, EMC4, BMP5, TTC12, TULP1, STK32C, TLR8, CNOT10, ERICH6, COBLL1, KRTAP10-9, IL27RA, OTUD7B, GPR137B, NUTM2B, CYP2S1, FEM1B, NEIL2, LRRC28, GSAP, PDCL3, CPED1, SEMA3A, MOSPD2, REV3L, ZNF468, TMED2, CDC20B, SERBP1, PTK2B, LRRC8C, SLC13A2, PPP3CB, POU4F2, CPNE7, STKLD1, MRPS14, RNF148, KAT8, CSTF2T, RARS2, NUDCD2, CHTF18, GSK3B, MCF2L, KEAP1, PRPF40B, HSP90AA1, POLR1E, EBP, CATSPER1, PCYOX1L, MARCKSL1, CEP97, SHANK1, PRKCI, ARHGEF15, STAB1, DLG1, TNRC6A, ODF2, ZAP70, CLASP1, SNF8, TMEM87A, CAMP, PTGS1, OR7C2, AFAP1L2, CTSZ, CROT, FLYWCH1, C2orf81, GPR75, CNOT12, IQGAP1, HELZ2, ZBTB48, PCDHA1, FOXF1, BASP1, PDE5A, PIEZO2, ZNF701, TMEM62, ZNF75A, DSG3, DEPDC7, SEMA4B, WWP1, HAO2, BRD1, SCAPER, SLC3A1, ARHGEF2, CTTNBP2, TTBK1, PICALM, CAPN13, ZNF784, EIF3M, KCNT1, LSG1, CHD1, RGS9, SVEP1, TEKTL1, C8orf34, ASIC1, TMEM219, BCO1, ESX1, ZBTB6, SMYD3, CIT, DSCC1, USP29, UBTF, GSTM2, EEF2KMT, COX7A1, TENM1, EVL, MMACHC, ARHGEF12, PLCB3, PARD6G, WNK4, FREM3, GRK1, ZBTB20, KIF5B, SPTBN5, UIMC1, DYNC1I2, C8G, AHNAK2, MACF1, DAW1, C12orf56, MPHOSPH8, TPBG, SSC5D, OXA1L, CSMD2, H3C12, ZMYND12, PPP1R36, HGD, PTCHD1, EMC7, ARL9, SCNN1B, AKAP7, CFAP61, ING3, DRD2, SRMS, KIAA1328, SCN8A, CPZ, MUC16, LYZL1, UNC5B
Column: Table_3.xlsx-Table_3-Unnamed_6
Caption: was distinctly increasing from CINs to CCs ( Figure 2A , upper panel and **Supplementary Table 3**)  Click here for additional data file

Genes (24): MBNL2, PLEK2, GNA15, AP3B1, CCT5, FBXW7, TAS2R42, MORC2, GRAMD2A, EP300, FMNL1, PIK3CA, DRC9, MAPK1, KRAS, RRAD, NOD2, ERBB3, LAMC3, ITIH5, H2BC21, NFE2L2, ERCC6, KLF5
Column: Table_9.xlsx-Table_S9-Unnamed_1
Caption: the identified neoantigens in our study overlapped with those in the TCGA-CESC database ( **Supplementary Table 9**)  Click here for additional data file

Genes (1095): FANCB, WARS2, CDK13, AHNAK, ARC, TM4SF4, KMT2B, TRIM71, OTC, POPDC1, MAGI1, BRS3, FREM3, PLD5, OR2M3, NOTCH2, HYDIN, LRRC38, PLCB2, IDH3B, PCYOX1L, C1QB, MTUS1, ZBTB6, UBE3B, CP, PPP2R3A, CRYBG3, TMEM181, GPR119, BMP5, TPBG, CPS1, ETS2, PICALM, HTR1A, SPAG9, SPHKAP, ABHD8, WDR45, LHX6, PRR14L, PTGR3, CRY2, ZFP28, NAALADL1, CHRNA4, BTN2A2, SHANK2, C8G, HAO2, TAS2R41, TLE3, ANAPC7, NSUN4, GLB1L, RMND5B, HAUS5, PARD6G, OSBPL3, SORBS2, XIRP2, PCDHB8, CDH23, NAB2, AP4E1, SLC35A1, ZNF469, CACNA1C, ZMAT3, MRC2, EPX, RASGRF2, CD209, OGT, VPS8, INPP4B, ZNF106, TOP3B, ZP3, PCSK4, PARP15, CFAP73, RP1L1, PPP1R7, KCNF1, GET1, RUNDC3B, UBE2U, HESX1, LGI2, COL6A1, SLK, ZNF32, SNAP23, SRCAP, TAF1, SLC45A4, FBXO30, ITPR1, FBXL18, ZNF415, ZNF75A, PLCG1, XPO4, FSIP2, GATA5, KRT6A, DNAJC13, CTNND2, P2RY4, PCSK2, FLNC, COX6B1, ANPEP, ZNF746, CLTCL1, TRPC5OS, MTMR14, ANKRD12, HIPK2, FRG2B, PTPRG, HSDL1, RPL7A, ATP6V0A1, RIMS1, SETD9, MCOLN3, CNTN2, TMC3, KDM7A, PDPR, NBEAL1, ARHGAP5, SACK1D, RANGAP1, BAHCC1, MAPK8IP3, PIK3CA, ZZZ3, STRIP2, SLC26A3, MMS22L, C10orf71, SPATA31A1, FOXE1, ANKRD13D, GARIN5A, EPDR1, NUP62CL, SHANK3, ANKRD17, EMILIN3, ADGRB1, KIF12, SLC36A1, IDE, EXOC6B, PHLDB3, ZFP30, MED24, ACOT2, POTEM, ZNF534, ABCB11, CLUH, DHX30, SDK1, NAALADL2, MEOX1, NRXN1, SNRPB, LANCL2, SLC11A2, DHX57, CENPC, CENPE, AGBL3, STRAP, PPP4R1, FBXO41, ATP7B, OTOA, NUP133, NYNRIN, PIK3CB, WNT10A, PRMT5, RTL8A, MLXIP, VSX2, EMSY, EIF2B2, KEAP1, FZD5, PCDHA1, ZBTB7A, ITGAL, TLE6, NPAS2, TMPRSS5, RBBP5, ZNF831, WDFY3, ARHGEF28, EHD2, LUZP4, COBLL1, TAOK3, RB1, TNK2, WWC2, THAP10, IGFN1, ZNF804A, TARS2, CFAP20, CAMSAP3, OR7C1, ZPBP, SETDB1, FGFRL1, CCNQ, HENMT1, KLHL20, POT1, NOP14, CPEB3, BRD1, TPGS2, PLIN2, FOSL1, USP24, RNF148, RAD50, NUP214, ONECUT1, DCAF12L1, TECPR1, ZNF468, FSTL5, CROT, ILRUN, HELZ2, SMURF1, TMEM268, AKAP1, PFKM, SPACA7, TMEM123, ERCC6L2, TBC1D10A, PPFIBP2, TTN, OR5W2, CASKIN1, TFPI2, ZNF839, MAP9, PLCB3, METTL6, FGF8, ZNF493, PIK3C2G, PTPN6, GSK3B, TCEANC, ARAP1, ANKRD40, INAVA, DYTN, THOC2, PYGL, NSMF, ECE2, SCNN1B, TYW2, SAGE1, RHBDF2, MYCBP2, PINK1, PSMD5, UBE3D, KLF17, UBAC1, LAYN, PDZD8, ACVR1B, LPL, WDR75, FASTK, SLC25A18, ESX1, TMEM87A, ZFC3H1, PABPC3, PRKCG, SUGCT, ALG13, VIPR2, CLCN2, DOP1B, GABRA1, OR10H2, JPH1, CSMD2, PRPF40B, CPA3, CTSF, TRDN, IQGAP1, CLCN7, OXCT2, CILP2, PCLO, ARX, FAM170B, ZMYND12, ZNF471, SERPINA12, KIAA1328, KIF18A, PRSS55, MIOX, ABCF3, SNX29, TLE1, ATP2B2, MYBPC2, PSG8, RTL6, WDR17, TRPM4, GPR142, CRYGA, USP6NL, STARD5, CRISP2, DNAH9, RFC3, DHTKD1, ANKH, RHOBTB2, CDKN2B, MMACHC, NECTIN4, DZIP3, CLCNKB, CACNB3, HECTD3, PRRC2C, NFKBID, GPC4, ZNF480, HGD, IKZF1, POLR1E, SLC35G1, SOX12, DISP2, DOCK11, TEX50, BMAL1, JAKMIP2, ZC3HAV1, PTPN4, PARP14, MRGPRG, MYRF, RPS20, SMC4, IL12A, RASD2, CDKN1B, OASL, PNRC1, TM9SF2, CDC40, ATXN2, SLC35A5, SAFB, ACADM, ZNF17, CIP2A, WDR59, CD37, CARD11, NRG1, TASOR2, TARP, BACE1, PKD1L1, ZNF804B, SH2D3C, AP3B1, SPIRE1, BCO1, TTC28, KRTAP10-9, AICDA, CHD8, TMPRSS13, RYR3, LPA, DPP8, PPFIBP1, DEPDC5, SCN10A, LIMK1, MUS81, CNTN6, OR10X1, CDK1, PPY, OR5C1, TACC2, INPP5J, LRRC66, MBNL2, SRMS, EPPK1, GOT1, PDE5A, TRIM46, PER3, SDC2, ITPRID2, USP20, INTS10, PAFAH1B3, SATB2, RASAL3, COL14A1, P2RX7, PRRC2B, KCNH6, NOS3, KIAA2012, TBC1D25, HUWE1, ZC3H18, MRPL30, CETP, EPHA1, SIPA1L3, TECR, SZT2, MDN1, ADAM8, POLR3B, GTF2B, SHISA9, CAND1, OR5H15, DOCK5, NCKAP5, RNMT, TGFB1I1, FNIP2, MOAP1, CES3, GRIK3, DYNLT5, ZNF385B, RNFT2, CHRM3, COX10, GPR176, ODAD3, TRPC4, STAT6, FTMT, NAV1, VEZT, MAST3, RANBP17, C12orf56, FUNDC2, DDX59, DPY19L4, BCL9, LCN9, B3GNT5, VPS13A, ADGRL2, ELN, MARK3, HOMEZ, IL3RA, GSN, CD53, IGF1, SCN2A, HMBOX1, CACNA2D1, MECOM, SNRPA, UNC5B, ATM, NT5E, SREBF2, GRK2, C7, UNC13A, ARFGAP3, EMILIN1, HIVEP3, CHL1, PIEZO2, GOLGB1, MAML2, PCDHGC3, PPP1R35, AFF1, STAG1, SCML2, BEND3, ABHD2, ZBTB48, LRRC28, EXTL3, GUCY2F, GRIK5, ECD, SULT1B1, PLEKHM3, SLC8A3, ALOX15B, HTATSF1, PSMD12, CAPN13, ETV1, MRPS30, IL27, ASPSCR1, WDR49, DCK, LRP2, ARHGEF15, SPTBN2, PACS2, ZNF385C, CPT1C, PHF3, ABCA3, RCAN2, GLYR1, CFAP263, BARX2, PTPRU, SMYD3, WWP1, PARD3, PAIP1, POM121L12, ADAM29, DNAH11, SEC24B, HEATR3, SEMA4B, GPR143, RAD54L2, MKKS, ARMCX5, TTBK1, MEGF8, ZNF778, PHC2, FBXW7, CCDC7, PDE4C, POU4F2, ASXL1, PYGB, IGSF22, RAB24, IRS4, KNDC1, EML1, KLHL10, EFCAB6, CLDN19, PRTG, BRD3, KIF17, STIL, VWF, PRR12, LAMA1, SPTAN1, PNPO, BEST3, PIGO, INTS8, MYO1G, FAM151A, YTHDC2, PGC, SRP19, OPRM1, MUC19, VCX2, ARHGAP32, CLDN16, IL27RA, DOCK10, PTBP3, DYDC2, FHIP2B, DSCC1, TGOLN2, CUL9, RASA4B, MED13, RALBP1, KRTAP13-2, WDR19, OR5K4, IL1RAP, NEB, ZNF281, RARS2, FGF18, BORCS5, ZNF496, TTLL3, ADGRE3, ACAA2, PTPRB, BRINP2, TLR5, FBXO31, CYP26A1, TRIM16, TMEM72, PPP1R36, WDR35, NHSL2, FUT6, GSTM2, NRXN2, TEKTL1, GASK1A, THRB, BUB1B, RPS6KA6, ATP6V0A2, NAALAD2, IL1A, SKOR1, POLK, HPS5, MYH2, CATSPER1, ALG10, RNF121, C1GALT1, ZFYVE1, CATSPERT, ZC3H11A, OBSCN, KBTBD6, PTGIS, DLEC1, KCNV2, ZNF219, CLIC4, AP3B2, OC90, FLT3, RGS7, ACHE, MXRA5, PPIL4, ZNF649, LGI3, SAMHD1, SLCO2A1, SRGAP1, MUTYH, NEIL2, KIF1B, CCDC154, SGCE, DGAT2, MYH14, STK32C, PLXNB2, FER1L6, PES1, RHOBTB1, DNAH12, TADA2B, RENBP, C11orf24, CLCN5, OR6C1, UNKL, FANCA, MAGI2, PDCL3, TIE1, RAPGEF4, ERF, CDH26, TAP1, KDM5B, GYG2, KIF1A, OR51Q1, KCNT1, ZNF699, MAGEC2, OVGP1, SKI, ALPK3, ARHGAP31, ZMYM3, SERINC3, ZNF592, COL6A6, SPATA13, IL1R1, PNKD, TTF1, CNRIP1, ZNF609, DCUN1D1, SLITRK2, ADAMTS16, PDE1A, SPEG, SLC9A2, SDS, NDST1, CBLN3, SI, ZNF568, APOB, CEP44, CD109, ZNF843, PUS7L, CFAP410, CDC27, MVD, SOX1, CACNA1A, LRGUK, RGS9, MOSPD2, SRRT, MNAT1, S1PR3, SVEP1, TAF4, ERBB3, BLM, ENTPD7, EDC4, MLH3, EBP, HSP90AA1, LTBP1, NTMT2, BAIAP2L2, MTREX, SIN3A, GNRHR, TLR7, NOM1, GPR157, MAP3K5, AVIL, ALKBH5, PTK2B, LSAMP, C17orf75, DDX3X, LOC102724197, SIRPB1, PGBD3, SF3B3, ITGA3, ZC3H12C, ATXN7, CARD14, EPS15, CCNL1, NDUFV1, G6PD, ITPKA, CHD9, ATP1B3, VILL, SUSD1, SEC23IP, UBP1, GDAP1L1, GRAMD4, ATP5F1D, SLC35D2, PRL, PYROXD1, DIS3L, RELCH, SIDT2, ZHX2, DSG3, MACF1, ARHGAP15, NBPF10, TRPC1, RGS12, MCF2L, SQLE, ANKZF1, TRAF2, CDH18, CDC14A, ADAMTS8, PICK1, RCC2, DTHD1, YME1L1, CFAP61, PRKCI, IPO8, NR0B2, MAGEE2, ANK1, ERRFI1, SNTG1, SLC35F1, CASP8, FOXRED2, F10, TNS2, PLD1, TMEM33, COL13A1, MBD6, CIROZ, CDC45, PIK3AP1, ENO3, MAVS, GFM1, PLEC, SET, DNAH5, CEP97, GALC, CHML, TNFSF14, FAT1, CFAP47, AHRR, CCDC80, SYNGR2, IFT80, SYT9, SEPTIN4, SNX19, MUC16, TREML2, PHKB, TMIGD3, MAMLD1, GPAA1, OR1F1, CAMKK2, FEM1B, PRAMEF11, FBXW8, POLR1B, ZNF625, NIN, TRIO, ZNF93, TRAPPC13, FASN, HLTF, NUP160, DUSP29, RYR1, DCAF4, BICDL2, DNAH2, NEK7, PCNT, COXFA4L3, WDR18, TIAM2, ASB17, ANKRD36C, TOP3A, LPAR4, VPS4A, NSUN2, DYNC1H1, C1orf167, RBM39, IGF2R, BORA, MRPS14, L1CAM, VAV2, PCDH15, H4C13, C3orf70, NFIC, EXOC3L4, OS9, SLC35G3, WNK2, SLC6A17, CPZ, LTBP3, NFKB2, TSPEAR, NMBR, ALG10B, IL17RA, ZNF747, EYS, SYMPK, TMED2, CEP350, ENTREP1, PTCHD1, DHRS13, RPL22, PRKCZ, KAT6A, PRELID3B, KATNIP, EIF4B, UNC13D, WWC3, NUDC, HTR3A, NR1I3, SPATA21, SETD3, KAT8, CNOT10, PRKG1, USF2, SP5, CACNA1G, NRG3, OSBPL2, SCN4A, FNDC3B, CROCC, MFNG, HTT, NPHS1, HADHB, SKIDA1, ACKR2, ITIH2, ARL9, OR4K15, OCEL1, C2orf81, PHF23, ZBTB34, THAP4, SMARCAD1, CFAP44, IK, PLSCR1, H2BW1, MCAT, CMIP, HEATR1, TRPV6, TRIM72, MSH2, TMPRSS9, RAB11FIP1, CATSPERG, CRTAC1, CLDN34, CDC6, GCC2, RC3H2, PTAFR, CSTF2, LMTK3, MAGEC3, FAM171A1, KIAA1210, TBC1D9B, SLC24A1, NME6, ZBTB44, EP400, ZBTB2, ASNS, PAX6, AKAP4, NDOR1, WRN, FBLIM1, ALS2, TBC1D26, UFM1, ERICH6, RHOBTB3, RAD54L, SLC3A1, GPI, KIF5B, TENM1, KIF1C, GRAMD1B, MROH1, ATP13A2, RFX8, MORC3, SYNE2, SERPINI1, CLIC6, TCF4, TGDS, POLG2, CC2D1A, SLC45A1, MYH7, MON1B, TTC16, CNTRL, SSC5D, MOV10L1, GHSR, ZNF700, ARHGAP40, IFT46, SMC3, COL6A3, SCO1, ADGRV1, R3HDM4, CCNT2, GPSM2, BTBD1, PAK5, CADPS2, NBN, TLR8, XPNPEP2, SYNDIG1, EMC1, EPHB1, TNKS, GPLD1, MYO9A, CCNJ, FAM234A, WDR44, SLC12A4, MTF1, PHIP, DNAH14, KIAA1549L, DUSP18, RPRD2, GIT1, CHSY1, STAG3, SEMA3G, VWA1, SLC2A6, MAP1B, G0S2, FYN, GRK1, TTC3, SORL1, OR10H5, CPSF4L, GPR158, BAIAP2L1, PTPRQ, ARL6, LGMN, ADAMTS15, STARD9, RAB40A, IFI44, ZNF491
Column: Table_7.xlsx-Table_S7-Unnamed_3
Caption: and IC50 <500 nM. We identified 2,586 potential neoantigens in CINs and CCs ( **Supplementary Table 7**)  Click here for additional data file

Paper: PMC8249860
